Gene lists read by software from the paper's tables and supplementary files (Rummagene). Names were converted to human gene symbols, whatever the organism studied; row order is not kept.

Genes (34): ID2 TCF7L2 SMAD6 TLE4 CCND1 PAX6 SRF HAND1 TLE3 GATA3 ACTA1 INVS DSP SMYD1 SMAD7 TCF7L1 PEG10 VANGL1 GPC4 ARID1A IGF2 PORCN WNT7B FLNB FGFR2 TTN CCND2 CREBBP FHL2 BMP1 MYOF ERBB3 GDF3 OTX2
Column: 41598_2018_Article_31696.nxml--Gene
Caption: KD highlighted cell differentiation processes as being significantly over-represented in KD GRG5 ESCs (Fig. **1**)  Representative differentially expressed genes related to ESC differentiation state, Wnt and Bmp signaling pathway and genomic imprinting upon GRG5 knockdown in ESCsESC differentiationOTX2HAND1GATA3PAX6IGF2FGFR2TLE3TLE4EPRNMuscle tissueERBB3ACTA1TTNSRFFLNBARID1AFHL2DSPSMYD1MYOFWnt signalingWNT7BTCF7L1TCF7L2PORCNGPC4CREBBPCCND1CCND2INVSVANGL1Bmp signalingBMP8aBMP1SMAD6SMAD7ID2GDF3Genomic imprintingRIANMEG3H19PEG10RHOX5

Genes (267): ADGRL3 MYADM GJB3 ARHGDIB HTRA1 ZC3HAV1 PLAUR PLEC RNF128 ADGRL2 MAPT IGF2 BMI1 ZIC2 PEG3 TLE4 ANXA3 KRT7 NCKAP1L KRT8 JADE2 B3GNT5 ATCAY AASS EPOP CLCN4 NOVA1 ACTA2 PLEKHG2 BCAT1 TDRD12 HIP1 GPRC5A KLK10 CCND1 GRHL2 ESAM LRRN4 KIRREL1 SFMBT2 LIN28A SLC26A2 DNAH5 MYOF VSTM5 LAX1 URGCP NFYC NFAM1 NCOA5 MB21D2 IRAK3 SLC4A5 NGFR STK35 ARMC5 FOSL2 PLA2G7 AZIN1 EXOC8 SEMA4B PLEKHH1 DDX39B AARD FLNB NOTCH4 DPPA2 TSPAN32 FOXI3 RCOR2 BRPF3 ADAP1 DHRSX EIF4G3 FEM1A ZMAT4 HIPK2 KLHL21 BCAM RIN3 KLK11 SLC12A2 AIRE PKNOX2 ZC3H12A PSPC1 ERBB3 STARD8 SMAD6 PTCH1 TRIM16 DOCK1 CDKL5 MANBA CCND2 EXOC3L1 TTN ZBTB2 BMP8A ETS2 SLC40A1 TLR5 GLI1 TINAGL1 DOCK5 LRPAP1 PAX6 PDZD2 BAZ1A SHROOM2 PLA2G4E RBM14 CSRNP1 BMP1 PRAG1 ADAMTS9 KDM6A ATP2B4 JUP VANGL1 DSP TLN1 DDR2 BAHD1 SCUBE3 CCN1 BCOR ARRDC3 POLR1G CDK12 S100A6 FSD1L INO80 SPTA1 LPP SPATS2L MSLN REST SACK1H KLF7 NRP2 THBS1 KLHL13 ENDOD1 SPTAN1 SALL3 TCF7L1 FGFR2 CCN2 ARL14EPL TNFRSF21 DNMT3B SLX4IP ANKRD45 CPSF4L ARHGEF26 EFNB2 MOV10 SRF UBXN11 GPC4 TRIB1 CREBBP TICRR MEIS2 IGF2BP1 PGRMC1 CALCOCO2 WNT7B ARID1B FBXO15 TANC2 NR5A2 ACSM4 AQP3 CITED4 TIMP3 LAMC2 C1QTNF9 TRH LPAR1 GPAT3 ZFP36L2 PORCN PEG10 SALL4 TMPRSS5 TENM4 PLEKHG1 NRK SETX PLEKHF2 GPCPD1 WDR45 GATA3 MME MFSD12 LRRC15 ATF5 VGF STON2 FHL2 TRMT44 TRIP12 CACNA1S WDFY3 ZDHHC4 NUP62CL FLNC CNN2 IRS2 INTS6 TAGLN PTCH2 VGLL3 TCF7L2 HAND1 CHPF2 SAG NAPSA ACTA1 ZSWIM6 PDGFC BCL2L11 GPA33 NUAK1 RRAGD ZYX UTP14C CAPN6 CTDSP1 RIGI HIPK3 SLC5A1 TMEM64 ARID1A LATS2 POU4F2 NAV2 LIMCH1 RXRA TPM1 SATB2 APOBR MAPK1IP1L CLCN5 CARD10 TRIM8 FHL3 NID1 INVS CPNE2 SMYD1 IL17B KCTD1 BCL2L1 KRT18 INO80D PHLDB1 PDE4D MCF2 NYNRIN TMCC3 KLF5 LAD1 PCYT1A GPHN
Column: 41598_2018_31696_MOESM3_ESM.csv--T
Caption: Supplementary dataset 2

Paper: PMC6137157
